Paper: PMC12887425
Source: Rummagene, which extracts columns of genes from supplementary tables. Genes are given as human symbols even where the study used another organism, and not in the table's order.

Column: mmc1.pdf-0-Target_Gene_Human
Genes (5): NOS3, PIK3CA, VEGFA, AKT1, PECAM1
